Paper: PMC7618454
Source: Rummagene, which extracts columns of genes from supplementary tables. Genes are given as human symbols even where the study used another organism, and not in the table's order.

Column: EMS211308-supplement-Supporting_Information.pdf-7-Unnamed_0
Genes (9): AKT2 ABL2 ABL1 ACVR1B GRK2 ACVR1 AKT1 ACVR2B GRK3

Column: EMS211308-supplement-Supporting_Information.pdf-11-CSNK1D
Genes (18): DYRK3 CSNK1G2 EGFR DYRK1B DDR2 DAPK3 DCLK2 CSNK1E DYRK1A DDR1 EEF2K CSNK2A2 DMPK CSNK1G1 CSNK2A1 CSNK1G3 DAPK1 DYRK4

Column: EMS211308-supplement-Supporting_Information.pdf-12-EPHA1
Genes (19): ERBB2 FGFR4 ERBB4 EPHA4 FGFR3 EPHB4 FGFR2 EPHA8 EPHB3 EPHA5 EPHB1 FGFR1 FGR EPHA3 EPHA7 FER EPHB2 EPHA2 FES

Column: EMS211308-supplement-Supporting_Information.pdf-13-FLT3
Genes (15): HIPK3 HCK GSK3A GRK7 FLT4 HIPK2 HIPK1 GSK3B HASPIN GRK4 HIPK4 GRK5 FYN FRK GRK6

Column: EMS211308-supplement-Supporting_Information.pdf-14-IKBKB
Genes (16): LCK IRAK1 LRRK2 JAK2 LTK IRAK4 JAK3 KDR KIT IKBKE INSR INSRR LIMK2 LIMK1 JAK1 ITK

Column: EMS211308-supplement-Supporting_Information.pdf-15-LYN_B
Genes (17): MAP3K11 MAPK1 MAP3K3 MAP3K8 MAP3K14 MAP3K9 MAP2K1 MAP4K5 MAP2K6 MAP3K10 MAP4K2 MAPK11 MAP2K2 MAP3K2 MAP4K4 MAPK10 MAP3K5

Column: EMS211308-supplement-Supporting_Information.pdf-16-MAPK13
Genes (16): MERTK MAPK14 MAPKAPK2 MET MAPK8 MAPKAPK3 MKNK1 MAPK9 MATK MARK4 MAPK3 MARK2 MINK1 MARK1 MAPKAPK5 MELK

Column: EMS211308-supplement-Supporting_Information.pdf-17-MLK4_IG
Genes (16): NTRK2 NEK1 MYLK2 NEK4 NTRK3 NEK9 NEK6 MUSK STK26 NLK NTRK1 NEK2 MYLK NEK7 NUAK1 MST1R

Column: EMS211308-supplement-Supporting_Information.pdf-18-PAK1
Genes (16): PDGFRA PAK4 PAK2 PIK3C2A PASK PI4KA PIK3C3 PAK6 PDK1 PHKG1 PAK3 PI4KB PIK3C2B PDGFRB PAK5 PHKG2

Column: EMS211308-supplement-Supporting_Information.pdf-20-PRKCD
Genes (21): PRKX PRKCE PRKCG ROS1 RAF1 PTK2 ROCK2 PTK6 PRKCH PRKCI PRKG1 PRKD3 ROCK1 PRKCZ RIPK2 PRKD2 PTK2B PRKG2 RET PRKCQ PRKD1

Column: EMS211308-supplement-Supporting_Information.pdf-21-RPS6KA2
Genes (17): SRPK1 RPS6KA5 RPS6KB1 SRMS SLK SGK3 SIK2 STK16 SPHK1 SGK1 SRPK2 SRC RPS6KA3 SPHK2 RPS6KA4 SGK2 RPS6KA6

Column: EMS211308-supplement-Supporting_Information.pdf-22-STK17B_DRAK2_IG
Genes (14): TBK1 STK4 TEC SRPK3 TAOK2 STK33 TEK TAOK3 STK3 TSSK2 STK25 SYK AURKA STK24

Column: EMS211308-supplement-Supporting_Information.pdf-23-TGFBR2_IG
Genes (10): MAP3K20 WNK2 TYRO3 YES1 TXK WEE1 TTK TNK2 TYK2 ZAP70
